Paper: PMC2795890
Source: Rummagene, which extracts columns of genes from supplementary tables. Genes are given as human symbols even where the study used another organism, and not in the table's order.

Column: 1753-6561-3-S7-S118.nxml--Unnamed_0
Caption: A total of **1**  Characteristics of selected SNPs, and associations between the CHD incidence and SNPsClosest geneGJA4PCSK9PSRC1MIA3FMN2OR13G1THBS4MTHFD1LPHACTR1WNT2CDKN2A/2BKIAA0528TAS2R50ALOX5APSMAD3CDH13SEZ6LRisk Scorea
Genes (16): ALOX5AP, C2CD5, CDH13, FMN2, GJA4, MIA3, MTHFD1L, OR13G1, PCSK9, PHACTR1, PSRC1, SEZ6L, SMAD3, TAS2R50, THBS4, WNT2
